Paper: PMC4203003 (part 1 of 3)
Source: Rummagene, which extracts columns of genes from supplementary tables. Genes are given as human symbols even where the study used another organism, and not in the table's order.

Column: tp201470x1.xls-STable5-Unnamed_3
Caption: Click here for additional data file
Genes (1681): ADGRD1, MATN1, ELOF1, ASB16, PANK4, DCSTAMP, UBR4, EMP2, NEK9, GALR3, CFAP45, RHBDL3, CD6, SNX8, ZNF721, TMEM94, SYNE4, CCDC174, CLIC4, DLEU7, LSAMP, MYH10, LZTS2, SLC60A1, DHX37, MUC2, FGR, KRT2, ZNF395, GIGYF1, POLR1A, CERS4, S100A2, OSM, IDNK, KIF3A, KIF7, ATP8B4, TSPAN1, PFAS, CDC42BPB, RLIG1, VTI1A, MST1R, UBTD1, COL20A1, KIF26B, ZNF578, DCAF1, F11R, UBA7, BTG2, NCKAP1L, PCDH1, PAQR8, CLEC16A, DUSP9, PDE4DIP, SPSB4, RANGAP1, NLGN1, PAPPA, PIK3CD, PYROXD2, BPI, CDH10, XPO4, CLEC4G, LARP1, MTA1, PRRT4, NHSL2, TTBK1, ARMC9, DIAPH2, PTGIS, TNIP1, FGF19, MEDAG, TRERF1, SEC14L5, EVI5L, HLA-DMB, CCDC57, UNC13A, HOXB3, EGFR, MOB3A, PPP6R2, GZMA, MPG, MICAL2, UNC5B, MYO1G, LCAT, MACROD1, REEP4, SLC12A7, TULP1, SH3BP5L, ADAMTS7, PIK3R6, PRKCE, VTN, NHLRC4, DEF6, MOB1A, ZNF783, RBM22, ORMDL2, TSBP1, ITGB7, APLN, ARHGAP44, CDHR2, SERPINE3, ACP4, HSD17B8, KRT78, BICDL2, UTS2R, TXNDC15, CARMIL1, SPON1, KIF1B, UBTD2, ZFP92, IRGQ, SFMBT2, PABPC1, MAPK4, PRSS27, CABP7, FLOT1, PDCD1, EFNB2, ABCA7, PON1, PRMT8, CD164L2, CENPW, CTCFL, CSF1R, PDE2A, WDR72, CCDC158, ADIRF, MMEL1, STK39, BCL9L, MFHAS1, STUM, DENND3, KLHDC1, CDH12, HRC, VAT1L, PLCD1, PLCD3, VPS52, SHROOM2, LMX1B, NPPB, C5AR2, GOT1, TREM2, IMPG1, UBE2Q1, LMOD1, TSEN54, VWCE, KREMEN1, LRP1, MEFV, RRAGD, FCER1G, TRAF1, PLEKHA7, PRRT1, GAPVD1, PLK2, TAS2R40, CCDC116, NKD1, NR2E1, TEAD3, SPACA5, ABHD16B, ALDH7A1, VGLL3, TNXB, WDR86, FANCA, SDR16C5, PHEX, LCK, PRR35, JSRP1, PLCG2, MTSS2, SDC3, SMIM11, FZD5, CD48, RHPN1, MPO, CD300A, PRRX2, PSKH1, CASKIN1, TBATA, USP45, TMEM63B, UBR1, MAP3K14, MESP2, SPIRE2, STS, AVPR2, SLC4A5, CBLN2, LRFN1, HOXA7, TNF, PREX1, ADGRG5, SLC22A8, LSM2, ULK1, RGS14, DCST2, RNF166, TRIM62, SCARA5, RASSF3, FSTL4, ANAPC2, LAG3, SYT8, CREB3L2, ACSF2, FHAD1, MID1, FAM20C, TEKT4, PRMT7, EPB41L5, TMEM250, ITK, JAZF1, ZNF689, DNAJA2, NKAIN4, CCDC9B, GAK, GJD4, ITGA8, FBXO32, ARL4C, TIMM44, TRIM26, GIMAP7, SLC38A7, TTF1, ADARB2, PROZ, CD1D, TLR9, CHD5, DACT3, PUM2, TMED1, PCYOX1, ZNRF1, PLEKHM3, KRT85, RAI1, CSPG4, DLGAP4, PIP5KL1, CCL19, DNAH2, ACTN3, B4GALT1, S100P, APOB, CRYBB2, HUS1, ADAMTSL2, SELENOM, ZFPM2, NEIL1, NLRP9, ZBTB7A, DNASE1L2, VEZT, KLHL24, PCDHB2, SEMA3A, METTL22, MIDEAS, ARHGEF15, SLC3A1, POLR3E, PACSIN1, AZU1, WNT3, EMC3, FRMD8, DES, ART1, GALNT17, RB1, COL4A2, ACRBP, PRR30, CCSER1, NGFR, RXRB, SH3PXD2A, DMWD, CBARP, ZNF423, TENM4, SHH, ZCCHC14, ZNF862, HOMER1, NAV2, CLEC4D, HCFC1, CCDC90B, ARHGAP15, CCDC181, GRTP1, GRID2, VARS1, MIMS2, BSN, TBC1D16, PTPN4, ELFN1, BLOC1S4, CROCC, MAP3K13, DDX51, TMEM176A, SDK2, ZNF296, CAMSAP1, CAPN1, ESRRG, APOC2, VXN, SERPINA3, LPIN3, FGD4, EPX, HAAO, DAB1, AP2A2, TAC3, ADCY2, RHOJ, CXCR5, GPR68, SRL, VAV1, SNED1, TDRP, PAQR7, TEN1, TRIO, ARGFX, MCTS1, DDX46, PTPRG, FAT2, CALHM1, ZFP42, LGI1, CEBPE, ZFR2, MRGPRD, SH2D7, MGST2, CNTNAP4, CCDC88B, SERTAD2, FAAP20, CIB4, CIBAR2, FAM53A, TP53AIP1, KDM1B, SPATA46, SCIN, SCHIP1, FRK, PRKAG2, NMNAT3, C2CD2L, CHST11, VSTM2L, WTAP, LMCD1, TEPSIN, CPAMD8, RAB42, TMEM95, SPTBN4, SLBP, ALOX5, KLK14, ZP1, SHCBP1L, RRM2, RUBCN, F2RL3, PRKAR2A, BEAN1, GPSM3, SLC9A9, GNA13, GRIK4, ITPKB, ARRDC1, ALDH2, DNAH17, ABHD15, TAFA2, EHD1, TBC1D1, SPACA3, PRAM1, ENPP1, GET4, ZNF469, CLNK, ZFAND2A, MRGPRE, SFT2D3, SBF1, CCDC88C, TMEM52, TAT, LIF, TOP3B, FAM3D, RPH3AL, FLRT2, ZDBF2, PKD2L2, PDE3A, SEMA4G, HAVCR2, AP3B2, NAPA, CARD11, NACC2, EHD3, FOXK1, ZFYVE26, TOR4A, ETV6, KBTBD8, SLC7A5, ING5, RUNX3, DGKE, MAGI2, LACRT, PCNX2, SCNN1A, PDZK1, PBX1, VIPR2, FIZ1, SORL1, WFIKKN2, AARD, TRABD, CACNA1E, DGKQ, SORBS2, PROX2, EGFL8, FGF17, TMEM270, USP34, KATNBL1, DLGAP2, SMCO4, SFTA2, LPCAT2, GARIN3, SLC38A12, CACNA2D4, HRH3, C8orf58, CD300E, SAFB2, MARCHF5, TOGARAM2, ANKRD31, TMEM132E, GABBR2, SYTL1, IRGC, NDUFS7, BTBD17, KDM4B, KRT7, IHH, CES4A, TBPL1, ZNF732, FAH, TEDC2, KAT2A, MCF2L2, MGAM, DCHS1, GRN, ILDR1, SDCCAG8, ITPR3, RBFOX3, SLAMF8, NDUFC2, TSPAN18, RAB9B, SPATA21, OR51A2, NTNG2, ITGAX, TAMALIN, NADK, RAB27B, RBP3, MAP2K6, CCL24, CCDC160, HID1, PTPN9, TNFRSF1A, IGFBPL1, RGS6, ULK4, CREB5, STK32C, MED29, ADK, CEP68, IKZF1, LIN7A, DPYS, H1-6, AHNAK2, PRICKLE3, FAP, SH3BP1, FARP1, TMPRSS11E, HOMER3, LMTK2, CERS3, CHRNB1, UCP2, CLPB, DSCAML1, SLC5A7, SUSD2, PTK6, PLCB2, MYO1F, DGAT2L6, SEC14L3, CAPN5, RNF149, GMNN, ENTREP2, FAM135B, FAM163A, MYBPC3, AMH, TNFRSF11A, CTSZ, MYO1A, ZIC3, RAB25, RPF1, TTC7A, HLA-E, CLEC1A, LSM7, WNT4, ARL5C, R3HDM1, ERGIC1, GTF3C1, CHST1, COL23A1, MDN1, DENND2D, NRM, GRM4, PRIM2, DIMT1, LENG8, KIF26A, NCLN, EPAS1, WDFY4, ZGLP1, MAP3K5, ARHGEF6, IKBKE, RAB20, SYNGAP1, SH3RF3, FBXL2, COL5A1, TRIML1, WTIP, TBCD, TNRC6A, GPR31, SGK2, CDA, SLC4A9, CHMP4A, SYNE3, NKG7, MYOC, SYCP3, OBSL1, KCNK15, MROH6, SRGN, SEMA4A, GRAMD4, CLK2, MUCL3, DOCK4, LRRC26, PTPN7, SNX29, IQGAP3, EXOC3L4, GIPC2, BNC1, MYO15A, COL9A2, PEAR1, MEST, GOLGA3, WDR43, SELPLG, ZNF347, PALM3, SPNS3, NYAP2, AQP2, SLC9B2, UIMC1, MBTPS2, PLEKHG4, TARM1, TBKBP1, PTGES3, TMEM88, RAMP3, GCNT2, FLVCR1, RAB3B, ATP7A, ZNF598, SEMA3C, SH2D3C, PLA2G15, ZC3H3, LDLRAD3, ARHGEF10, DLC1, ARID3A, PLOD3, SH3BP4, DOCK6, PNPO, KIF1C, NEDD9, PRSS53, ANK3, CLMB, BEX1, TANGO6, COTL1, SEC16A, MRPS7, SLCO6A1, RHBDF1, SLC4A11, MED12, FBN3, THOP1, SLC39A1, IFT140, IL10, KIAA1549L, C1orf21, ATAD3C, KANSL1, TMEM154, MYBPC2, CFAP74, FOXK2, HMGXB3, BLK, ACAP3, RPS18, YBX1, DAGLA, SCFD2, CYB5R1, APOBEC3A, DLD, KLF2, SPTBN1, ZBTB41, C3, NOD1, VWA5B1, MTMR12, GP1BA, NFKBIE, GPR45, ZNF324, DCBLD1, SIGLEC8, HDLBP, MELK, TIE1, DCTN6, ZC3H10, CMBL, ETV3L, MYF6, ERRFI1, SCML4, LAMA5, PPFIA4, GPR4, THSD4, FUT4, CSNK1G2, MKRN3, FFAR2, DDAH2, AAK1, FUCA1, KIF1A, PPP5C, SLC22A3, NECTIN4, RPRM, SULT6B1, RHOD, NR0B2, ZBTB46, YBEY, STX8, FOXJ2, DPPA2, CHRNA10, MAP3K6, NAGK, CARS2, FRMD4A, FMN2, NMNAT2, GALNS, TGFB1, SAMD11, PGBD5, TRMT9B, CRX, EVA1A, BSND, GRK7, CDYL, ITGBL1, FOXL2NB, EFHD1, TRPM2, BMAL2, METAP1D, MAL2, CAPN12, GJB5, SPATA20, TCFL5, WRAP73, PTH1R, NRG1, KIF14, IGFN1, CLYBL, IGSF21, TMEM167B, PACS1, SIGLEC9, TRPM5, PCNT, NXPH4, SLC47A1, C16orf54, ABCC12, ARMH1, SCN4A, TSPAN5, RCC2, RPS6KA1, PCDHB3, EYA3, TADA3, C19orf38, ZFPM1, LPAR2, MUC12, MAML2, CSF2RB, RAB19, SLC15A4, JADE2, CPSF1, C17orf75, HOOK1, PLXNA4, OR13A1, ARHGEF28, TEAD1, IBTK, ABTB2, CD248, TMPRSS6, AQP5, CELSR1, NDST4, RIMBP2, SART1, NTSR2, UBE2S, TBC1D25, EVPL, DMC1, PABPC1L, WNT5B, JARID2, CABP1, CBFA2T3, SPEG, MARCHF3, AP5Z1, PLK5, TMC2, RNF144A, MAGOHB, ZFHX4, HS3ST2, MARCO, TNS3, IL17RA, EHBP1L1, RASSF4, ZBTB7B, FHOD3, CYTH4, ADM, OLFML1, PLEKHA6, SYCN, LTC4S, RALGPS1, BIN2, CEP70, HTRA3, LYST, STAT5A, MYEF2, TRAF7, EEF2K, CPOX, SMPD3, MAP3K1, MMP25, PXDNL, CFAP298, NEURL1B, PRR29, MAPK15, DENND1C, CLPS, CCDC8, RPS6KA2, LRRK1, HSPBAP1, LPCAT1, SLC8A1, DDX49, IBA57, FBXW5, ACTA1, GATA4, C4orf46, ARHGAP27, NUP210, VPS9D1, TCF3, FZR1, TMEM242, CCND1, TNNI1, IFITM1, PNPLA2, VWA2, C5orf22, DTX4, OTUD7B, KCNA7, FLT3, LY6G6C, ABLIM3, ZNF343, KRT74, SEPHS1, SLPI, EFNA2, SHISAL2A, MMP17, TRIM15, KLK9, CCL22, TMEM106A, CRYL1, TASOR2, R3HCC1L, CCR7, TREX2, HIVEP2, CRYBB1, MED13L, POM121C, MAPKAPK3, SH3RF1, LRRC56, SHCBP1, KNCN, ZAP70, VWA7, SLC9D1, ARHGAP23, CARM1, PPP1R13B, MLXIP, LAMC3, RUNX1, ITGAD, MAP7, CFAP119, SIAH1, SP6, ZNF710, GPR25, PLEKHM2, TNFRSF4, SUMO3, SLC38A8, EBF1, DNASE1L3, TBC1D10C, SOX13, DPPA4, CSPG5, TNNI3, HCN4, SPEM2, RAB40C, C1orf115, FAM107B, JAM3, GPR176, DSCAM, PATL1, PIK3R5, KIFC1, MYADML2, PPP1R9B, MEGF6, PRTFDC1, TTLL8, MSI1, ATOH8, SYT12, SAP25, SP7, NXN, SF3B2, TTLL13, ANKRD13B, NPRL2, ORMDL3, SP140L, POR, PKP3, VAC14, SPAG4, NOD2, RAX, YLPM1, DCC, ESPN, SAC3D1, ARHGAP19, EBF3, RPL37, AHRR, DNAH10, SLC34A1, LMNTD2, DIDO1, FUBP1, TPPP, LBP, ASXL2, ELK3, TTC38, HEATR9, ASGR1, GRM6, LRRC25, RIN3, EVPLL, SLC25A47, RP1L1, B3GLCT, LRRC30, RING1, JAK3, ATXN7L1, SEMA5B, CDH23, ZZEF1, CHCT1, N4BP1, SH3PXD2B, ADGRE3, PRSS36, GRK2, LYPLA2, ZMIZ1, GMDS, SULT2B1, C14orf180, HOXA3, VGLL4, COX18, BATF, AGAP2, COX4I2, ISG20, GP9, PGAP4, GARIN2, C1QB, CDK2AP1, TXNDC11, EFR3B, TRPM4, MYLK2, GLB1L2, GLUD2, TTC7B, SPATA2L, MAPK11, SLC43A2, MISO1, ANKIB1, WDR49, PSTPIP1, SNTG1, USP12, TMEM184A, PIM2, PXDN, ATP10A, FGFBP3, NPHP4, KIF2C, HDAC4, DNAJC1, CYFIP1, KLHL29, NTAN1, ACSL1, ANK1, SLC49A3, UNC13C, FRMD4B, SNX22, HGFAC, DNER, DUSP29, EEFSEC, KSR1, ECE1, WNT9A, SPTBN2, INSYN1, NDUFS8, TMEM132D, CRYAA, REEP6, MYL3, PHACTR1, PELI2, CELSR3, TRPV2, HS3ST4, SASH3, USP47, STBD1, CAMTA1, TBC1D2, TMEM222, GNA12, CALML5, ARHGAP45, FCSK, GFM1, ARHGEF3, ELF4, SUCLG1, SLC8B1, MYO7B, AQP10, STAC2, ADAMTS12, PEX14, XPNPEP2, ZFP69, ZNF396, COLGALT1, MAML3, CALHM3, JAML, CD2AP, TSKS, B3GNT6, BHMT, ADCY5, ZDHHC11, G0S2, BZW1, IL17RD, AHDC1, RIN1, ASPSCR1, SRRM3, CCDC92, CCDC149, FBXL18, NTN1, SH3TC1, PRAG1, CCL17, PPP2R5B, IRS2, ITGA2B, RSBN1, NOL3, CNPY3, FMNL2, S100A6, LHFPL2, PIGS, ACY3, CDC34, PROX1, HSPG2, NCAN, ADRA1B, UNKL, SLC37A1, GALNT9, MACF1, MRPL49, NKX6-3, PKNOX2, ADD3, GPR132, MLLT6, KCNG2, RFX8, GPR161, PRICKLE4, GLIS1, COL7A1, RIT2, SH2B3, CRYGA, CDC73, TREML2, SLC22A4, OR8K1, ZBTB38, TMEM125, C1orf54, MZT2A, KCNA2, JAKMIP2, C1QA, PRKCH, CPM, GALNTL6, HMCN1, TGIF2, GMFG, GK5, OR8J3, IRF8, ARHGAP10, KCNK6, PRICKLE2, IGHMBP2, WWC2, NRROS, DIP2C, DOCK1, SPINDOC, FOLR3, GPRIN2, ALCAM, HSPH1, SBK2, PCOLCE, SLC15A1, KHDC1, SMTNL1, KSR2, ZNF549, NSMCE1, CYB5R5, AGPAT4, DNAJC10, WNT11, HCRTR1, HAMP, HAPLN2, BAHCC1, SCIMP, PROS1, CCR1, WDR45, SLC30A10, COL6A6, CAPN15, ACER1, ZNFX1, SKI, KCNT1, PCIF1, TRARG1, ZNF589, AMN, MYT1L, IQSEC1, LRRC37B, PAPLN, MMP15, PDSS2, GRAMD2A, ABHD8, SIX3, POM121, TMEM202, TREH, FIGNL2, RAB4A, MMP14, GPRC5B, GRIK5, PARP11, MAP3K7CL, TMEM240, TRRAP, GPR157, IL1RAPL1, HAPLN4, ASAP1, CCDC13, FAT3, CBLN3, STXBP5L, EPC1, CIT, BMPR1B, PRRG3, HDAC3, HEY2, FOXN3, LY6D, MRPL58, GLI2, NOL4, FAM78A, ADHFE1, GNA15, SEMA3G, ZNF19, HSD17B14, TRAF3IP3, PRSS8, THPO, R3HDM2, ZNF77, IGF1R, ACTL8, RASA3, LMF2, HK2, BAIAP3, MAN2C1, RGS10, EXTL3, WNT10B, SYNDIG1L, NANOS2, METTL27, UTP4, PSMD7, LGALS3, XKR6, SQOR, PRKCI, FAM53B, COL22A1, HIPK4, MAGT1, HOXA6, EFCC1, NPC1, REEP2, GPR142, FOXI2, USP22, RIN2, CTRC, PLXNA3, RAB13, HSF2BP, CACNA1B, CHID1, PPY, CCL2, SORCS2, ABCA4, TJP3, TDRD12, LYSMD3, TOR3A, NCKAP5L, ADGRA1, NODAL, TEX44, CMTM8, PADI3, TIAM2, DLAT, ITCH, ERI1, GBGT1, PROP1, ZNF526, CDK2AP2, FBXO46, GET1, PARP16, ADCY9, IL22, LCP1, CPLX3, FAM234A, UBAC1, CRIP1, PRDM11, VSIG10, INPP5A, EPS8L2, ZNF185, LHFPL5, CDH3, LMBRD1, NDUFAF4, RSPH6A, SETBP1, ADAMTS17, BEGAIN, GAS2L2, HABP2, S100A16, CORIN, SBF2, SMAD3, SLC25A37, MUC21, HDC, PDZRN3, RFTN1, NBEAL2, CSNK1G1, DOT1L, SLITRK3, PLXDC1, PEBP4, RAPGEF1, TOPAZ1, AACS, KLHL6, LNX1, LYL1, CD300C, TOLLIP, TMEM26, SLC16A8, QTGAL, NPFFR1, DSG2, DLGAP3, ZNF716, NOAZFP, PLA2G3, ANOS1, TGOLN2, PDE11A, HLA-DPB1, TECPR2, WAS, ZFP36, DNAH1, OR51D1, PLEKHH1, ZNF212, CCDC12, ST8SIA3, OTOF, CACHD1, PRLH, SESN1, UNC93B1, ARHGAP31, SLCO2A1, S1PR4, HTR3B, ALX3, GPN2, RETN, EHD4, CPA1, WIPI1, OR51I1, SLC25A46, ANK2, SLC11A2, FGD6, GPRC5A, KRT71, SLC51B, PIK3R2, KCNA5, CD19, PTGDR2, LRP5, POU2F2, LYSMD2, ZFP69B, ZNF628, EMILIN1, FKBP8, BFAR, DOK1, KRTDAP, GPANK1, ACER3, SLC35E3, RASGEF1C, MYH6, AP1S1, AQP8, SLC9A8, UVSSA, ANXA4, PPM1L, TMEM220, OLFML3, TMEM119, TNFAIP2, APOBR, KIAA0825, USP24, RPUSD2, KIF13B, KCNK3, ANKRD24, SLN, C1orf159, SHISAL1, SRSF4, RPRD2, TK2, AFF3, NKAIN1, TBC1D21, AMBRA1, UBE2E2, PYCR2, PLXNC1, SGMS1, IGDCC4, SNAI1, IL17D, LRBA, NINJ1, LHFPL6, FGF21, SLC22A11, SLC11A1, CENPV, SASH1, CLDN9, PDE7A, PNLDC1, ANKRD11, DDX3X, GNG7, RAET1G, SLC44A4, CD22, UBE2Z, CYRIA, TRPC5, ITGA11, SLC26A3, IL27, TFF2, MANBA, ZNF646, TRIP13, ARHGDIB, ZNF329, KLHL30, CLTC, KCTD5, CIDEC, EPHB6, PIAS1, COMMD1, MECOM, CDH11, KRT222, ARHGEF16, ISL2, CLDND2, RAB3IL1, RXRA, PTPN6, CAPG, NUP153, CAMP, SWAP70, ZNF362, KRTAP4-8, PIEZO1, KCNK2, APOA1, CFAP157, CCDC40, CAPZB, ERP44, LPGAT1, KLHL33, KCTD1, ARHGAP21, RAD23A, NOTCH4, STAB1, WNT7B, TNFRSF10A, ADCY7, SERTAD1, CFD, OR4P4, LMO2, EBF4, IL20RB, SLC27A5, RAD51B, JPH3, DUOX2, ARMC7, ANKLE2, PLK3, AIP, PLEKHF2, DNAAF8, CCL25, COQ3, VOPP1, ADGRG3, CACNA2D3, STING1, ZNF766, LGALSL, BASP1, SSR2, AKAP10, RASAL3, CARMIL3, CTRB2, CMIP, SEPTIN9, HS6ST1, EFHC2, MAP1LC3A, PCSK1N, OTOP3, SLC29A3, NXNL1, AVP, MCCC2, CDR2, DKK4, CD4, RNF145, WIPF1, ASB2, TP73, LAPTM5, STARD4, RHOG, HOXB1, PLD4, FCER2, IRS4, EPCAM, ZNF727, TNRC18, OCSTAMP, CCDC33, PTPRCAP, MORN1, MSTO1, PEX7, MCPH1, ICAM3, LRMDA, CYTH3, ANPEP, EIF4A3, ERICH1, ADAMTSL4, NAXD, AQP1, TMEM40, RAB22A, LMNB2, SUCLA2, STAMBPL1, ST18, TENM2, NOTCH1
